Source: Rummagene, which extracts columns of genes from supplementary tables. Genes are given as human symbols even where the study used another organism, and not in the table's order.

Genes (12): CDK1, CDK9, DCAF15, DDB1, FBXL6, FBXO11, FBXO22, KLHL38, PCNA, POLR2A, RHOBTB2, RPA3
Column: 41467_2024_49882_MOESM9_ESM.xlsx-1c-Unnamed_1

Genes (22): ADA, ARSA, ATP6V0A1, AZU1, CD36, CDKN1A, CST3, CTSZ, FDXR, FGD2, FLNA, GAA, GRN, HLA-B, HLA-DRB1, ITGA3, MAPK11, MT-ND5, PHLDA3, RHBDF1, SERINC2, TPM2
Column: 41467_2024_49882_MOESM9_ESM.xlsx-2b-Genes_upregulated_in_MV4-11_sgDCAF15_2_sgROSA26_with_padj_0_05; 41467_2024_49882_MOESM9_ESM.xlsx-2c-Genes_upregulated_in_MV4-11_sgDCAF15_2_sgROSA26_with_padj_0_05

Genes (391): AAR2, ABCC1, ABCF1, ABRAXAS2, ACACA, ACLY, AFG3L2, AIFM1, AIP, AKAP11, AKAP8, AKAP8L, ALDH18A1, ALDH3A2, ALG1, AMBRA1, ANAPC7, ANKHD1, ANKRD28, AP3D1, AP3M1, APP, ARCN1, ARHGEF10, ASNS, ATAD3A, ATAD3B, ATP1A1, ATP2A2, ATP5F1A, ATP5F1B, ATP5F1C, ATP5PO, ATP6AP2, AUP1, AURKB, BAG2, BAG3, BAG4, BAG5, BAG6, BIRC6, BRCC3, CAD, CALU, CAND2, CANX, CCDC8, CCT2, CCT3, CCT4, CCT5, CCT6A, CCT7, CCT8, CDC42, CDC42EP1, CDC73, CDK1, CDK4, CDKAL1, CDKN2A, CEP170, CERS1, CHP1, CIAO1, CIAO2B, CLPB, CLTC, CLUH, CNOT9, CNP, COG1, COPA, COPB1, COPB2, COPG1, COPS2, COPS3, COPS4, COPS6, CPSF3, CPT1A, CPVL, CRYBG3, CSDE1, CSE1L, CSNK2A1, CSNK2B, CTNNA1, CUL2, CUL4B, DARS1, DARS2, DCAF1, DCAF11, DCAF15, DCAF7, DCAF8, DDA1, DDB1, DHFR, DHRS7B, DICER1, DNAJA1, DNAJA2, DNAJA3, DNAJB1, DNAJB11, DNAJB12, DNAJB4, DNAJB6, DNAJC10, DNAJC7, DPM1, DSG2, DVL2, DYNC1H1, DYNLL1, EARS2, ECD, EEF2, EFTUD2, EIF4G1, EIF4G2, ELOC, ELP1, EMD, EPRS1, ERBIN, ESYT1, ESYT2, ETFA, FAF2, FAM171A2, FANCI, FAR1, FARSA, FASN, FASTKD5, FBL, FBXO3, FDFT1, FKBP4, FKBP8, G3BP1, GANAB, GART, GCN1, GEMIN4, GEMIN5, GET4, GLUD1, GNL3, GPN1, GPS1, GTF2I, GTF3C1, GTF3C3, GTF3C4, GTF3C5, HACD3, HADHA, HADHB, HAUS6, HAUS8, HAX1, HCFC1, HDHD5, HDLBP, HECTD1, HECTD3, HGH1, HK1, HLA-C, HLTF, HOOK1, HSPA1L, HSPA2, HSPA4, HSPA4L, HSPA6, HSPB1, HSPBP1, HSPD1, HSPH1, HUWE1, IARS1, IGBP1, ILF2, IPO4, IPO5, IPO7, IQCB1, IQGAP3, ISYNA1, KDM1A, KPNA2, KPNB1, LARP4, LARP4B, LARS1, LARS2, LDHB, LMNB1, LONP1, LPCAT1, LRPPRC, LRRC59, LSM12, MAGED1, MAGED2, MAGED4, MAPK6, MCM4, MLF2, MMS19, MRPL37, MSI1, MTFR1L, MTR, MYO9B, NDUFA9, NDUFS2, NDUFS3, NIPSNAP1, NISCH, NME2, NOB1, NONO, NOP58, NT5DC2, NUP133, NUP37, NUP88, NUP93, NXN, PCBP2, PDLIM1, PDLIM5, PFKP, PHGDH, PIK3R1, PIK3R2, PIK3R4, PISD, PJA2, PKN2, PLOD1, PLOD2, POLR1B, POLR1C, POLR2A, POLR2B, POLR2E, POLR3A, PPM1G, PPP2CA, PPP2R1A, PPP6C, PPP6R1, PPP6R3, PREB, PRKACA, PRKDC, PSMA1, PSMA3, PSMA5, PSMA6, PSMA7, PSMB1, PSMB2, PSMB3, PSMB4, PSMB5, PSMB7, PSMC1, PSMC3, PSMC4, PSMC5, PSMC6, PSMD1, PSMD11, PSMD12, PSMD13, PSMD14, PSMD2, PSMD3, PSMD4, PSMD6, PSMD7, PSMD8, PTCD3, PYCR1, RAD23B, RAF1, RARS1, RAVER1, RBBP7, RBFOX2, RCN1, RCN2, RFC4, RFC5, RHOT1, RICTOR, RIPK1, RNF138, RPAP1, RPAP3, RPN1, RPN2, RSU1, RUFY3, RUVBL2, SACK1H, SAR1A, SCO2, SCRIB, SDF4, SDHA, SEC13, SEC16A, SETD3, SLC25A10, SLC25A11, SLC25A13, SLC25A22, SLC25A6, SLC27A4, SLC3A2, SMC1A, SMC2, SMC3, SMC4, SPAG9, SPTLC1, SQSTM1, SSR4, ST13, STAU1, STIP1, STK3, STRAP, STRN3, STT3A, STUB1, TANGO6, TARBP2, TARS1, TARS2, TCAF1, TCP1, TECR, TENM3, TFRC, TIMM50, TJP2, TMEM201, TOMM70, TRIM32, TUBB2B, TUBB4A, TUBB6, TUBG1, TUBGCP2, TUBGCP4, TUFM, UBAP2L, UBE3C, UBL4A, UBR4, UBR5, UCHL5, UPF1, URI1, USP7, USP9X, VBP1, VCP, VIM, VWA8, WDR6, WDTC1, XPO1, XPOT, XRCC6, YME1L1, YTHDF2, ZC3HAV1, ZMYM2
Column: 41467_2024_49882_MOESM9_ESM.xlsx-3c-FLAG-IP

Genes (60): ADNP, ARID1A, BOD1L1, BRCA2, CDT1, CHERP, CIC, CMTR1, CSTF2, DCAF1, DDX21, DDX23, EXOSC10, HMG20B, INTS13, IRF2BP2, KDM3B, MACROH2A1, MARF1, MBD3, MCM4, MCM5, MCM7, MED13L, MED17, MED24, MKI67, MLH1, MTA1, NOSIP, NUP153, PDS5A, PDS5B, PMS1, POP1, PRPF3, PRPF4, PRPF6, RAD21, SART1, SART3, SFPQ, SMARCD2, SMC1A, SMC3, SNRNP200, SRRM1, STAG2, SUGP2, TAF6, TCERG1, TKT, TRIM11, TRIM24, U2SURP, WAPL, XRN2, ZNF217, ZNF281, ZNF318
Column: 41467_2024_49882_MOESM9_ESM.xlsx-3c-TurboID-AP

Genes (12): CDCA5, CUL4A, CUL4B, DCAF15, DDB1, PDS5A, PDS5B, RAD21, SMC1A, SMC3, STAG2, WAPL
Column: 41467_2024_49882_MOESM9_ESM.xlsx-3d-Unnamed_1

Genes (356): ABTB1, ABTB2, ABTB3, AMBRA1, ANKFY1, ANKRD9, APPBP2, ARID1A, ARID1B, ARMC5, ASB1, ASB10, ASB11, ASB12, ASB13, ASB14, ASB15, ASB16, ASB17, ASB18, ASB2, ASB3, ASB4, ASB5, ASB6, ASB7, ASB8, ASB9, ATG16L1, BACH1, BACH2, BCL6, BCL6B, BRWD1, BTBD1, BTBD10, BTBD17, BTBD18, BTBD19, BTBD2, BTBD3, BTBD6, BTBD7, BTBD8, BTBD9, BTRC, CCIN, CCNF, CISH, COP1, CRBN, DCAF10, DCAF11, DCAF12, DCAF15, DCAF16, DCAF17, DCAF4, DCAF5, DCAF6, DCAF7, DCAF8, DDA1, DDB1, DDB2, DET1, ECT2L, EED, ELOA, ELOA2, ENC1, ERCC8, FBH1, FBXL12, FBXL13, FBXL14, FBXL15, FBXL16, FBXL17, FBXL18, FBXL19, FBXL2, FBXL20, FBXL22, FBXL3, FBXL4, FBXL5, FBXL6, FBXL7, FBXL8, FBXO10, FBXO11, FBXO15, FBXO16, FBXO17, FBXO2, FBXO21, FBXO22, FBXO24, FBXO25, FBXO27, FBXO28, FBXO3, FBXO30, FBXO31, FBXO32, FBXO33, FBXO34, FBXO36, FBXO38, FBXO39, FBXO4, FBXO40, FBXO41, FBXO42, FBXO43, FBXO44, FBXO45, FBXO46, FBXO47, FBXO48, FBXO5, FBXO6, FBXO7, FBXO8, FBXO9, FBXW10, FBXW10B, FBXW11, FBXW12, FBXW2, FBXW4, FBXW5, FBXW7, FBXW8, FEM1A, FEM1B, FEM1C, GAN, GMCL1, GNB2, GRWD1, GZF1, HIC1, HIC2, IBTK, IVNS1ABP, KATNB1, KBTBD11, KBTBD12, KBTBD13, KBTBD2, KBTBD3, KBTBD4, KBTBD6, KBTBD7, KBTBD8, KCNA1, KCNA10, KCNA2, KCNA3, KCNA4, KCNA5, KCNA6, KCNA7, KCNB1, KCNB2, KCNC1, KCNC2, KCNC3, KCNC4, KCND1, KCND2, KCND3, KCNG1, KCNG2, KCNG3, KCNG4, KCNRG, KCNS1, KCNS2, KCNS3, KCNV1, KCNV2, KCTD1, KCTD10, KCTD11, KCTD12, KCTD13, KCTD14, KCTD15, KCTD16, KCTD17, KCTD18, KCTD19, KCTD2, KCTD20, KCTD21, KCTD3, KCTD4, KCTD5, KCTD6, KCTD7, KCTD8, KCTD9, KDM2A, KDM2B, KEAP1, KLHDC10, KLHDC2, KLHDC3, KLHL1, KLHL10, KLHL11, KLHL12, KLHL13, KLHL14, KLHL15, KLHL17, KLHL18, KLHL2, KLHL20, KLHL21, KLHL22, KLHL23, KLHL24, KLHL25, KLHL26, KLHL27, KLHL28, KLHL29, KLHL3, KLHL30, KLHL31, KLHL32, KLHL33, KLHL34, KLHL35, KLHL36, KLHL38, KLHL4, KLHL40, KLHL41, KLHL42, KLHL5, KLHL6, KLHL7, KLHL8, KLHL9, LGALS3BP, LMO7, LRRC14, LRRC28, LRRC41, LRRC42, LRRC58, LZTR1, MYCBP2, MYNN, NACC1, NACC2, NEURL2, PATZ1, PCMTD1, PCMTD2, PHIP, POC1B, PRAME, PWP1, RAB40A, RAB40AL, RAB40B, RAB40C, RBBP7, RCBTB1, RCBTB2, RHOBTB1, RHOBTB2, RHOBTB3, SHKBP1, SKP2, SLX4, SOCS1, SOCS2, SOCS3, SOCS4, SOCS5, SOCS6, SOCS7, SPOP, SPOPL, SPSB1, SPSB2, SPSB3, SPSB4, TLE1, TLE2, TLE3, TNFAIP1, TOR1AIP2, TRPC4AP, TSPAN17, TULP4, VHL, WDR26, WDR53, WDR59, WDR5B, WDR76, WDTC1, WSB1, ZBTB1, ZBTB10, ZBTB12, ZBTB14, ZBTB16, ZBTB17, ZBTB18, ZBTB2, ZBTB20, ZBTB21, ZBTB22, ZBTB24, ZBTB25, ZBTB26, ZBTB3, ZBTB32, ZBTB33, ZBTB34, ZBTB37, ZBTB38, ZBTB39, ZBTB4, ZBTB40, ZBTB41, ZBTB42, ZBTB43, ZBTB44, ZBTB45, ZBTB46, ZBTB47, ZBTB48, ZBTB49, ZBTB5, ZBTB6, ZBTB7A, ZBTB7B, ZBTB7C, ZBTB8A, ZBTB8B, ZBTB9, ZER1, ZSWIM5, ZSWIM6, ZSWIM8, ZYG11B
Column: 41467_2024_49882_MOESM9_ESM.xlsx-S-1a-Gene; 41467_2024_49882_MOESM9_ESM.xlsx-S-1b-Gene; 41467_2024_49882_MOESM9_ESM.xlsx-S-1c-Gene

Genes (99): ACER2, AK6, AMN1, APIP, BRMS1L, C5orf34, CA2, CCDC186, CCNC, CD59, CENPS, CEP83, CEP85L, CFAP36, CHMP2B, CRYBG1, CYSLTR2, DIMT1, DIPK1A, DUSP11, DYRK3, FAM120C, FAM3C, FAS, GADD45A, GPC1, GZMA, HINT3, HSPBAP1, HSPE1, ISOC1, KDM7A, KIF18A, KIF3A, KLHL28, MALT1, MAP4K5, MBNL2, MCUB, MFSD6, MFSD8, MPC2, MT-ATP8, NARS2, NBEA, NFXL1, NKIRAS1, NME7, NT5C3A, OSGIN2, P4HA1, PARP9, PDGFD, PDIK1L, PFDN4, PLA2G12A, PLCL2, PLK2, PLXDC2, PMAIP1, PNPLA8, POLI, PPM1B, PPP3CC, RAB23, RAB28, RABGGTB, RAD54B, RALGAPA1, RDH10, RPS10, RPS17, RPS27L, RRAGB, S100A10, SCRN3, SETD9, SLC12A2, SLC33A1, SNX25, SSX2IP, SWT1, TMEM38B, TP53INP1, TRPC1, TUBE1, VWA8, ZBED11, ZCCHC9, ZDHHC2, ZFP69, ZNF493, ZNF529, ZNF605, ZNF616, ZNF654, ZNF84, ZNG1F, ZUP1
Column: 41467_2024_49882_MOESM9_ESM.xlsx-S-2c-24h

Genes (28): ABRACL, CA2, CDH24, CDKL1, CYSLTR2, DIPK1A, DNAL1, DTNA, DYRK3, FAS, GALNT7, GJA1, IL1B, ISOC1, KCNJ2, KIF3A, MALT1, NQO1, OAS2, P4HA1, PARP9, PLA2G12A, PLK2, PTPRM, RLIG1, SERPINE2, SLC33A1, ZDHHC2
Column: 41467_2024_49882_MOESM9_ESM.xlsx-S-2c-72h

Paper: PMC11222469 (part 2 of 2)
